Paper: PMC12384538
Gene lists read by software from the paper's tables and supplementary files (Rummagene). Names were converted to human gene symbols, whatever the organism studied; row order is not kept.

Column: cimb-47-00615.nxml-Table_1-RPs_p53
Genes (7): RPL34 RPL5 RPL23 RPS25 RPS15 RPL22 RPL11
